Source: Rummagene, which extracts columns of genes from supplementary tables. Genes are given as human symbols even where the study used another organism, and not in the table's order.

Genes (5): CASP1 GSDMD IL18 IL1B NLRP3
Column: pharmaceutics-15-02590.nxml--Gene

Paper: PMC10675123
